Paper: PMC9334347
Gene lists read by software from the paper's tables and supplementary files (Rummagene). Names were converted to human gene symbols, whatever the organism studied; row order is not kept.

Column: 41598_2022_17246_MOESM1_ESM.docx-0-Gene
Caption: Supplementary Information
Genes (14): CNTN4 CNTNAP2 CSMD1 CTNNA2 CTNNA3 ELMO1 EML6 KCTD1 L3MBTL4 LRRTM4 NAV2 NELL1 NTM RBFOX1
